Paper: PMC5531077
Source: Rummagene, which extracts columns of genes from supplementary tables. Genes are given as human symbols even where the study used another organism, and not in the table's order.

Column: v1.xml-Table_1-A_Dystonia
Genes (6): ACKR2 CENPX DIO2 ID1 MAB21L3 UBA7

Column: v1.xml-Table_1-Unnamed_8
Genes (7): C2 C3 C4A C5 C6 C7 C9

Column: v1.xml-Table_2-Unnamed_4
Genes (7): C2 C3 C4A C6 C7 C9 ID1
